Paper: PMC6332967
Gene lists read by software from the paper's tables and supplementary files (Rummagene). Names were converted to human gene symbols, whatever the organism studied; row order is not kept.

Column: 2698570.f2.docx-0-Genes
Caption: Table S2: primers sequence used for the tested genes (docx)  Click here for additional data file
Genes (6): GAPDH, BCL2, CASP3, TP53, BAX, MMP1
